Paper: PMC10203236
Source: Rummagene, which extracts columns of genes from supplementary tables. Genes are given as human symbols even where the study used another organism, and not in the table's order.

Column: fmicb-14-1191004.nxml--Gene
Caption: identified between COVID-19 and control samples. Detailed information on these DEGs were presented in **Table 1**  ICD-related DEGs between COVID-19 samples and control samplesATG5BAXCASP1CASP8CD4EIF2AK3ENTPD1FOXP3HMGB1HSP90AA1MYD88PIK3CATLR4TNF
Genes (14): PIK3CA, HMGB1, CD4, CASP1, BAX, TNF, TLR4, EIF2AK3, ENTPD1, FOXP3, MYD88, CASP8, ATG5, HSP90AA1
